Paper: PMC5527104
Source: Rummagene, which extracts columns of genes from supplementary tables. Genes are given as human symbols even where the study used another organism, and not in the table's order.

Column: 41598_2017_6366_MOESM2_ESM.csv--Kinase_Position; 41598_2017_6366_MOESM3_ESM.csv--Gene; 41598_2017_6366_MOESM3_ESM.csv--Aligned_Row
Caption: to identify genes that have kinase domains, ultimately drawing 486 kinase domain sequences from 47**1**  Supplementary Table S1
Genes (471): AAK1 ABL1 ABL2 ACVR1 ACVR1B ACVR1C ACVR2A ACVR2B ACVRL1 ADCK1 ADCK2 ADCK5 AKT1 AKT2 AKT3 ALK AMHR2 ANKK1 ARAF AURKA AURKB AURKC AXL BLK BMP2K BMPR1A BMPR1B BMPR2 BMX BRAF BRSK1 BRSK2 BTK BUB1 BUB1B CAMK1 CAMK1D CAMK1G CAMK2A CAMK2B CAMK2D CAMK2G CAMK4 CAMKK1 CAMKK2 CAMKV CASK CDC42BPA CDC42BPB CDC42BPG CDC7 CDK1 CDK10 CDK11A CDK11B CDK12 CDK13 CDK14 CDK15 CDK16 CDK17 CDK18 CDK19 CDK2 CDK20 CDK3 CDK4 CDK5 CDK6 CDK7 CDK8 CDK9 CDKL2 CDKL3 CDKL4 CDKL5 CHEK1 CHEK2 CHUK CILK1 CIT CLK1 CLK2 CLK3 CLK4 COQ8A COQ8B CSF1R CSK CSNK1A1 CSNK1A1L CSNK1D CSNK1E CSNK1G1 CSNK1G2 CSNK1G3 CSNK2A1 CSNK2A2 DAPK1 DAPK2 DAPK3 DCLK1 DCLK2 DCLK3 DDR1 DDR2 DMPK DSTYK DYRK1A DYRK1B DYRK2 DYRK3 DYRK4 EGFR EIF2AK1 EIF2AK2 EIF2AK3 EIF2AK4 EPHA1 EPHA10 EPHA2 EPHA3 EPHA4 EPHA5 EPHA6 EPHA7 EPHA8 EPHB1 EPHB2 EPHB3 EPHB4 EPHB6 ERBB2 ERBB3 ERBB4 ERN1 ERN2 FER FES FGFR1 FGFR2 FGFR3 FGFR4 FGR FLT1 FLT3 FLT4 FRK FYN GAK GRK1 GRK2 GRK3 GRK4 GRK5 GRK6 GRK7 GSK3A GSK3B HASPIN HCK HIPK1 HIPK2 HIPK3 HIPK4 HUNK IGF1R IKBKB IKBKE ILK INSR INSRR IRAK1 IRAK2 IRAK3 IRAK4 ITK JAK1 JAK2 JAK3 KDR KIT KSR1 KSR2 LATS1 LATS2 LCK LIMK1 LIMK2 LMTK1 LMTK2 LRRK1 LRRK2 LTK LYN MAK MAP2K1 MAP2K2 MAP2K3 MAP2K4 MAP2K5 MAP2K6 MAP2K7 MAP3K1 MAP3K10 MAP3K11 MAP3K12 MAP3K13 MAP3K14 MAP3K15 MAP3K19 MAP3K2 MAP3K20 MAP3K3 MAP3K4 MAP3K5 MAP3K6 MAP3K7 MAP3K8 MAP3K9 MAP4K1 MAP4K2 MAP4K3 MAP4K4 MAP4K5 MAPK1 MAPK10 MAPK11 MAPK12 MAPK13 MAPK14 MAPK15 MAPK3 MAPK4 MAPK6 MAPK7 MAPK8 MAPK9 MAPKAPK2 MAPKAPK3 MAPKAPK5 MARK1 MARK2 MARK3 MARK4 MAST1 MAST2 MAST3 MAST4 MASTL MATK MELK MERTK MET MINK1 MKNK1 MKNK2 MLKL MOK MOS MST1R MUSK MYLK MYLK2 MYLK3 MYLK4 MYO3A MYO3B NEK1 NEK10 NEK11 NEK2 NEK3 NEK4 NEK5 NEK6 NEK7 NEK8 NEK9 NIM1K NLK NRBP1 NRBP2 NRK NTRK1 NTRK2 NTRK3 NUAK1 NUAK2 OBSCN OXSR1 PAK1 PAK2 PAK3 PAK4 PAK5 PAK6 PASK PBK PDGFRA PDGFRB PDIK1L PEAK1 PHKG1 PHKG2 PIM1 PIM2 PIM3 PINK1 PKDCC PKMYT1 PKN1 PKN2 PKN3 PLK1 PLK2 PLK3 PLK4 PNCK POMK PRAG1 PRKAA1 PRKAA2 PRKACA PRKACB PRKACG PRKCA PRKCB PRKCD PRKCE PRKCG PRKCH PRKCI PRKCQ PRKCZ PRKD1 PRKD2 PRKD3 PRKG1 PRKG2 PRKX PRP4K PSKH1 PSKH2 PTK2 PTK2B PTK6 PTK7 PXK RAF1 RET RIOK1 RIOK2 RIOK3 RIPK1 RIPK2 RIPK3 RNASEL ROCK1 ROCK2 ROR1 ROR2 ROS1 RPS6KA1 RPS6KA2 RPS6KA3 RPS6KA4 RPS6KA5 RPS6KA6 RPS6KB1 RPS6KB2 RPS6KC1 RPS6KL1 RSKR RYK SBK1 SBK2 SCYL1 SCYL2 SCYL3 SGK1 SGK2 SGK3 SIK1 SIK2 SIK3 SLK SNRK SPEG SRC SRMS SRPK1 SRPK2 SRPK3 STK10 STK11 STK16 STK17A STK17B STK24 STK25 STK26 STK3 STK31 STK32A STK32B STK32C STK33 STK35 STK36 STK38 STK38L STK39 STK4 STK40 STRADA STRADB STYK1 SYK TAF1 TAOK1 TAOK2 TAOK3 TBCK TBK1 TEC TEK TESK1 TESK2 TEX14 TGFBR1 TGFBR2 TIE1 TLK1 TLK2 TNIK TNK1 TNK2 TNNI3K TP53RK TRIB1 TRIB2 TRIB3 TRIO TSSK1B TSSK2 TSSK3 TSSK4 TSSK6 TTBK1 TTBK2 TTK TTN TXK TYK2 TYRO3 UHMK1 ULK1 ULK2 ULK3 ULK4 VRK1 VRK2 VRK3 WEE1 WNK1 WNK2 WNK3 WNK4 YES1 ZAP70

Column: 41598_2017_6366_MOESM5_ESM.xls-Table_S7_Kinase_Group_Members-Gene
Caption: tests require multiple mutations and genes to be calculated, they were applied to the 8**3**  Supplementary Table S3 and S5 to S8
Genes (507): AAK1 ABL1 ABL2 ACVR1 ACVR1B ACVR1C ACVR2A ACVR2B ACVRL1 ADCK1 ADCK2 ADCK5 AKT1 AKT2 AKT3 ALK ALPK1 ALPK2 ALPK3 AMHR2 ANKK1 ARAF ATM ATR AURKA AURKB AURKC AXL BCKDK BLK BMP2K BMPR1A BMPR1B BMPR2 BMX BRAF BRSK1 BRSK2 BTK BUB1 BUB1B CAMK1 CAMK1D CAMK1G CAMK2A CAMK2B CAMK2D CAMK2G CAMK4 CAMKK1 CAMKK2 CAMKV CASK CDC42BPA CDC42BPB CDC42BPG CDC7 CDK1 CDK10 CDK11A CDK11B CDK12 CDK13 CDK14 CDK15 CDK16 CDK17 CDK18 CDK19 CDK2 CDK20 CDK3 CDK4 CDK5 CDK6 CDK7 CDK8 CDK9 CDKL1 CDKL2 CDKL3 CDKL4 CDKL5 CHEK1 CHEK2 CHUK CILK1 CIT CLK1 CLK2 CLK3 CLK4 COQ8A COQ8B CSF1R CSK CSNK1A1 CSNK1A1L CSNK1D CSNK1E CSNK1G1 CSNK1G2 CSNK1G3 CSNK2A1 CSNK2A2 CSNK2A3 DAPK1 DAPK2 DAPK3 DCLK1 DCLK2 DCLK3 DDR1 DDR2 DMPK DSTYK DYRK1A DYRK1B DYRK2 DYRK3 DYRK4 EEF2K EGFR EIF2AK1 EIF2AK2 EIF2AK3 EIF2AK4 EPHA1 EPHA10 EPHA2 EPHA3 EPHA4 EPHA5 EPHA6 EPHA7 EPHA8 EPHB1 EPHB2 EPHB3 EPHB4 EPHB6 ERBB2 ERBB3 ERBB4 ERN1 ERN2 FASTK FER FES FGFR1 FGFR2 FGFR3 FGFR4 FGR FLT1 FLT3 FLT4 FRK FYN GAK GRK1 GRK2 GRK3 GRK4 GRK5 GRK6 GRK7 GSK3A GSK3B GUCY2C GUCY2D GUCY2F HASPIN HCK HIPK1 HIPK2 HIPK3 HIPK4 HUNK IGF1R IKBKB IKBKE ILK INSR INSRR IRAK1 IRAK2 IRAK3 IRAK4 ITK JAK1 JAK2 JAK3 KALRN KDR KIT KSR1 KSR2 LATS1 LATS2 LCK LIMK1 LIMK2 LMTK1 LMTK2 LMTK3 LRRK1 LRRK2 LTK LYN MAK MAP2K1 MAP2K2 MAP2K3 MAP2K4 MAP2K5 MAP2K6 MAP2K7 MAP3K1 MAP3K10 MAP3K11 MAP3K12 MAP3K13 MAP3K14 MAP3K15 MAP3K19 MAP3K2 MAP3K20 MAP3K21 MAP3K3 MAP3K4 MAP3K5 MAP3K6 MAP3K7 MAP3K8 MAP3K9 MAP4K1 MAP4K2 MAP4K3 MAP4K4 MAP4K5 MAPK1 MAPK10 MAPK11 MAPK12 MAPK13 MAPK14 MAPK15 MAPK3 MAPK4 MAPK6 MAPK7 MAPK8 MAPK9 MAPKAPK2 MAPKAPK3 MAPKAPK5 MARK1 MARK2 MARK3 MARK4 MAST1 MAST2 MAST3 MAST4 MASTL MATK MELK MERTK MET MINK1 MKNK1 MKNK2 MLKL MOK MOS MST1R MTOR MUSK MYLK MYLK2 MYLK3 MYLK4 MYO3A MYO3B NEK1 NEK10 NEK11 NEK2 NEK3 NEK4 NEK5 NEK6 NEK7 NEK8 NEK9 NIM1K NLK NPR1 NPR2 NRBP1 NRBP2 NRK NTRK1 NTRK2 NTRK3 NUAK1 NUAK2 OBSCN OXSR1 PAK1 PAK2 PAK3 PAK4 PAK5 PAK6 PAN3 PASK PBK PDGFRA PDGFRB PDIK1L PDK1 PDK2 PDK3 PDK4 PDPK1 PEAK1 PHKG1 PHKG2 PIK3CA PIK3CG PIK3R4 PIM1 PIM2 PIM3 PINK1 PKDCC PKMYT1 PKN1 PKN2 PKN3 PLK1 PLK2 PLK3 PLK4 PLK5 PNCK POMK PRAG1 PRKAA1 PRKAA2 PRKACA PRKACB PRKACG PRKCA PRKCB PRKCD PRKCE PRKCG PRKCH PRKCI PRKCQ PRKCZ PRKD1 PRKD2 PRKD3 PRKDC PRKG1 PRKG2 PRKX PRP4K PSKH1 PSKH2 PTK2 PTK2B PTK6 PTK7 PXK RAF1 RET RIOK1 RIOK2 RIOK3 RIPK1 RIPK2 RIPK3 RIPK4 RNASEL ROCK1 ROCK2 ROR1 ROR2 ROS1 RPS6KA1 RPS6KA2 RPS6KA3 RPS6KA4 RPS6KA5 RPS6KA6 RPS6KB1 RPS6KB2 RPS6KC1 RPS6KL1 RSKR RYK SBK1 SBK2 SBK3 SCYL1 SCYL2 SCYL3 SGK1 SGK2 SGK3 SIK1 SIK2 SIK3 SLK SMG1 SNRK SPEG SRC SRMS SRPK1 SRPK2 SRPK3 STK10 STK11 STK16 STK17A STK17B STK24 STK25 STK26 STK3 STK31 STK32A STK32B STK32C STK33 STK35 STK36 STK38 STK38L STK39 STK4 STK40 STKLD1 STRADA STRADB STYK1 SYK TAOK1 TAOK2 TAOK3 TBCK TBK1 TEC TEK TESK1 TESK2 TEX14 TGFBR1 TGFBR2 TIE1 TLK1 TLK2 TNIK TNK1 TNK2 TNNI3K TP53RK TRIB1 TRIB2 TRIB3 TRIO TRPM6 TRPM7 TSSK1B TSSK2 TSSK3 TSSK4 TSSK6 TTBK1 TTBK2 TTK TTN TXK TYK2 TYRO3 UHMK1 ULK1 ULK2 ULK3 ULK4 VRK1 VRK2 VRK3 WEE1 WEE2 WNK1 WNK2 WNK3 WNK4 YES1 ZAP70
